Paper: PMC6372619 (part 4 of 5)
Source: Rummagene, which extracts columns of genes from supplementary tables. Genes are given as human symbols even where the study used another organism, and not in the table's order.

Column: 41598_2019_38528_MOESM2_ESM.xlsx-Gene_List_forGO-P106V
Caption: Supplementary Dataset For Figure 2
Genes (107): AHDC1 AKR1C2 ALAS1 ALOX15 ANKRD6 APOL5 ASPHD1 ATF3 ATP11B ATP6V1B1 BAG4 BBS1 BIRC7 CA11 CEACAM5 CEP85 CGA CINP COLEC10 CRIP1 CUL7 DCBLD2 DDX51 DNMT3A DOC2A DPY19L1 E2F5 EEA1 FAM131A FAN1 FBXL8 FGF16 FKBP14 GPR37 GUCY1A1 H3C4 H4C5 H4C6 HIKESHI HKDC1 HLA-DMA HOXB1 HOXC13 HROB HSD17B8 IFNA5 IL20RA INVS IRF8 JAKMIP2 KHDRBS2 KIAA1614 KLC2 MAB21L4 MAP3K10 MATCAP2 MT3 MYL12B NPIPB15 NUPR1 OGDH OSM PAQR6 PDE3B PMEL PRRG1 PRSS3 PSAT1 RAC3 RCAN1 RFTN1 RGS17 RGS9 RUSC2 SAMD9 SCML2 SERHL2 SERPINI1 SFT2D2 SIL1 SLC22A1 SLC35H1 SLC4A8 SLC75A1 SLITRK5 SOX3 SP1 SPRY2 SSBP3 STAT5A SULT2B1 SUSD4 TAF15 TMEM204 TRAPPC2 TSEN2 TSPYL2 TTC38 TXNIP ULBP2 USP6 VGF ZMAT5 ZNF107 ZNF44 ZNF592 ZNF665

Column: 41598_2019_38528_MOESM2_ESM.xlsx-Gene_List_forGO-P107V
Caption: Supplementary Dataset For Figure 2
Genes (112): ABCC3 ABCD1 ACSL5 ACTG2 AHNAK2 ANPEP APOL6 APPL2 ARHGAP11A ARHGDIG ARNT2 ATF3 BMP8B C11orf16 CAPN2 CD300C CDT1 CEACAM5 CHAC1 CLEC2B CORO1A CRYBG3 CYP20A1 DHRS11 DNM1 E2F3 EEF1AKMT3 ELL2 EOGT ERCC4 FBRS FEV FGFR3 FRMD8 GLTP GPR20 GPR3 GPRC5D GTF2H4 GTF2I HLA-DRB1 HSPA6 INHBE IPPK IQCK KCNS3 KIR2DL3 KLHL25 KRT7 LMNB1 LRRC32 LYPD1 MAP3K2 MAP4K2 MECOM MMD NDST2 OBP2A OR10H1 OR1F1 OSTF1 PBRM1 PDIA2 PGAM2 PGS1 PIGR PIKFYVE PITPNM1 PLA2G10 PLAC1 PLCL2 POLM PRELID3A PRKAR2A PROS1 PTAFR PTPN9 PTPRM RASAL1 RBM4B RETN RFX7 RIGI RNF39 SECISBP2 SEMA6A SFTPD SHROOM2 SLC35H1 SLC39A7 SLC46A3 SLC52A1 SLC6A14 SP1 SP140L SRD5A3 SSBP3 TAF4B TBR1 TICAM1 TXNIP TYR VPS16 YIPF3 ZCCHC2 ZFP37 ZNF189 ZNF227 ZNF253 ZNF276 ZNF286A ZNF304

Column: 41598_2019_38528_MOESM2_ESM.xlsx-Gene_List_forGO-P108V
Caption: Supplementary Dataset For Figure 2
Genes (108): ABCG1 ACOXL ACYP2 ADAM23 ADM ADORA2B AKR7A3 ANP32A ARHGDIG ARHGEF3 ARRB1 BAG4 CAMK1 CCDC121 CCL22 CCL25 CCNA1 CCNL2 CD82 CHL1 CLDN6 CRISPLD2 CUZD1 CYP11B2 DBR1 DRICH1 EFNA2 EPO EXOC5 FAM50B FBXL15 FKBP6 FMO4 GFRA2 GK GPR32 GREB1L GREM2 H2BC9 HHLA1 HYAL1 ID1 IL6ST INPP1 ITGA5 KCNF1 KIF3A KIZ KLF2 LGALSL MOGAT2 NALF2 NAT9 NBEA NIPAL2 NIPAL3 NIPSNAP2 NLGN3 NRSN2 NUP214 OPRPN PCDH12 PEX11A PLA2G10 PLCG2 PRKAR1B PRPH PSCA PYY RANBP10 RASIP1 RBBP5 RETN RIPPLY3 RLN2 S100A8 SCML2 SCYL2 SDAD1 SERPINA3 SGK1 SGMS1 SIPA1 SLC12A8 SLC13A2 SLC16A6 SLC22A2 SLC25A37 SLC25A40 SLC35E2B SLC6A11 SNX16 SOWAHC SREBF2 STAT4 STIL TBL1XR1 TDRD1 TONSL TXNIP USP2 VCPIP1 XK ZC3H12A ZNF253 ZNF329 ZNF33B ZNF747

Column: 41598_2019_38528_MOESM2_ESM.xlsx-Gene_List_forGO-P109V
Caption: Supplementary Dataset For Figure 2
Genes (112): A4GNT ABCA4 ACSF2 ADAM2 ADORA2B ADRA2C AKR1C3 ANGEL2 APOBEC3C AQP7 BST2 C1D CCL15 CDK10 CEP112 CFAP45 CGA CLGN CMKLR1 CPPED1 CRIP1 CTSV CXADR CYB5R2 DEAF1 EEF1AKMT3 EFHD1 ELSPBP1 ERCC2 ESM1 ETV3 F13B FADS2 FKBP5 FOXH1 GABBR1 GABPA GDPD3 GID4 GK GLDC GMFG GPR3 GPR37 GYS1 GZMH H3C2 HBG2 HERC4 HIGD1B HSPA6 HYAL3 ITGA2 KLHL12 KLHL26 KPLCE LIN28A LPGAT1 LRRC49 MAFB MAP1LC3C MAP7D3 MORN1 MYL5 NHERF2 OMD OR10H1 ORC1 P2RY13 PANK3 PARP16 PDZRN3 PIBF1 PIGZ PLTP POM121L2 POMT2 POU6F2 PRELID3A PRR15L PSAT1 PSCA PTEN RALGPS1 RANGRF RCBTB2 RFX7 SAMD9 SDHAF3 SEMA6B SERHL2 SERPINE2 SH2B3 SLC26A2 SLC2A6 SMARCD3 SMU1 SPART SPINK4 TENT5C TGFB2 TLR8 TMPRSS3 TPM4 TRAF2 TRAPPC2 TSPAN1 WNT7B ZBTB10 ZCWPW1 ZMAT4 ZNF557

Column: 41598_2019_38528_MOESM2_ESM.xlsx-Gene_List_forGO-P110V
Caption: Supplementary Dataset For Figure 2
Genes (113): ADGRL2 AKAP10 ANKS1A APOC1 APOC3 AZGP1 BHMT2 BRIP1 CBLB CCDC81 CCL4 CENPC CGA CHAT CHST12 CNR2 COQ8A CSRP2 CYP21A2 CYP2A7 CYP4A11 DDX51 DNAH3 DRC9 DSCAM DTX4 EFNB1 EGR1 EGR3 EIF5A ENO3 EPAS1 EPB41L5 ETV3 F2RL2 FAM13B FAM193B FASTKD5 FBXL2 FBXO22 FGF16 FGF23 FICD GCHFR GDF15 GPRASP1 GTF2A1 H2AC8 HAPLN2 HDAC4 HIKESHI HOOK1 HOXC11 HPD HSPA6 IL6ST IVD KIR2DL1 KRT16 KRT17 LMNB1 LTBP3 MAFF MAP3K14 MECOM MST1R MT4 MTA2 MYL11 PADI2 PAX6 PCYT1A PKD2L2 PLA2G10 PRB3 PRKAR1B PRKX PRRG2 PRRG4 PSPH PTPRE PTX3 RAB4B RBP4 RELB REST S100A8 S100A9 SDS SEC24D SEMA3E SLC9A2 SNAI2 SPART SPINK4 SQOR STAG3 STK16 STMN3 SULT1A2 THRB TMOD3 TPTE TRIM25 TRIM45 TSPYL2 UCHL1 VAV2 ZFP30 ZNF124 ZNF480 ZNF592 ZNF711

Column: 41598_2019_38528_MOESM2_ESM.xlsx-Gene_List_forGO-P111V
Caption: Supplementary Dataset For Figure 2
Genes (114): AKR1B1 APOOL ARHGAP44 ATF3 ATP2B3 ATXN7 B3GALT4 B3GNT3 BLTP3B CAPRIN2 CAV3 CAVIN2 CCL11 CCL24 CD33 CEMP1 COLEC12 COQ8A COX6A2 CPN2 CRYBG3 CYP2J2 CYP3A5 DCAF10 DIXDC1 DNMT3A DTX2 DUSP5 E2F5 ECM1 ELOA2 ERCC2 ETV2 FABP6 FAM131A FBXW11 FGF5 FOSL1 GABPA GATA4 GDAP2 GJA1 GLI3 GNAZ H2BC14 H4C8 HBG2 HERPUD1 HIC1 HINFP HIVEP3 HNRNPCL1 HSPA6 IL17RB ITGA10 ITGA2 KAZALD1 KCNF1 LAMB3 LETM1 LHPP LILRA3 LIN7B LONRF3 MAN1C1 MAPK8IP1 MECOM METTL8 MMP25 MSN MYL5 NCS1 NOTCH4 NTN1 NUBPL OTUD3 PA2G4 PCDHA3 PDE5A PDK4 PGAP1 PLXNA3 PPP5C PRAF2 PRX RAB11FIP3 RAB1B RAC3 RBBP9 REC8 RFTN1 RGS2 RLN2 RNF123 S100A8 SAMD4B SCN4A SERHL2 SIRAL2 SLC12A5 SLC14A2 SLC26A2 SLC47A1 SOS1 TAF1A TBC1D2 TLR8 TRAPPC2 TSPYL2 TTC12 TTLL1 VAX2 VEGFC ZNF253

Column: 41598_2019_38528_MOESM2_ESM.xlsx-Gene_List_forGO-P112V
Caption: Supplementary Dataset For Figure 2
Genes (111): A4GALT ADAMTS12 ADAMTS5 ADRA2C APOBR ARHGEF2 ARID3A ASAP1 ASIC3 ASPHD1 ATP10B BAG4 BHLHE41 BMPR1A BRAF C1orf159 C4BPA CABP2 CCNE2 CGA CPN2 CRTC1 CTSG CWC25 CXADR CYP2J2 DDX51 DGAT1 DOCK3 EGR1 ENO3 FAIM FAM135A FCN2 FGF20 FKTN FLT3 FMNL1 FOXRED2 FRMD8 GINS4 GPR176 GPR32 H3C4 HBG2 HHLA1 HMHB1 HMOX1 INHBE INPP1 KIR2DL3 KLF11 KLHL12 KRT15 LAMA3 LCOR MAFF MAP3K6 MAP4K2 MBNL3 MECOM MFSD11 MID1IP1 MMP28 MSN NALF2 NDRG1 NPL ORAI3 PCDHB13 PCGF2 PDK1 PDZD7 PECR PLA1A PLEKHA6 POMGNT1 PRDM9 PRODH PROS1 RAB23 RNF123 RSPH14 SCUBE2 SLPI SMARCC2 SNAI2 SPATA7 SPINK4 SPRY4 SSR3 STMN3 TAF15 TAF1A TINAGL1 TM4SF4 TMEM121 TNKS2 TRAPPC13 TRPV4 TSPAN1 TXNIP UPP1 VCPIP1 WBP2 WDR76 WNT7B XPO4 YBX2 ZNF224 ZNF253

Column: 41598_2019_38528_MOESM2_ESM.xlsx-Gene_List_forGO-P113V
Caption: Supplementary Dataset For Figure 2
Genes (111): ABCA4 ABTB2 AIM2 AKR1C1 ALDH1A3 ANKRD6 AP1AR APOC1 APP ARC ASPSCR1 BARX2 BRAF BRINP1 C2 CA5A CAMTA1 CAPRIN2 CASQ1 CBX2 CEACAM4 CHST10 CHST5 CIDEB CKMT2 CLDND1 CLIP4 CRYBG3 CYP27B1 DDX43 DDX6 DLG2 DOC2A DUSP5 ENTPD7 ETV3 EXOC5 FBXL15 FOSL1 FSTL4 FUZ GLTP H3C4 HHLA1 HLA-DPA1 HMOX1 HNRNPCL1 HOXA4 IGFLR1 IRF7 ITGA2 ITGAM KCNN1 KIF5A KIR2DL3 KLF3 KRT16 LGALS9 LMNB1 MGAT5 MROH7 NPL NT5E OR10H1 OSGIN1 PBX2 PDLIM2 PDZK1IP1 PGR PHEX PHLDA1 RAB36 RAC3 RASSF2 RBM38 ROCK2 SCN1B SDAD1 SERPINA5 SERPINB8 SGCA SH2D3A SLC25A10 SLC35C1 SLC4A8 SLC9A2 SPAG11B SPINK4 SSX1 STK16 STMN3 SYNM SYT1 TAF15 TBC1D2B TDRD1 TIMM22 TPPP3 TRIM45 TRPM2 TRPM8 ULBP2 USP5 VCPIP1 VGF VPS35L ZBED4 ZNF184 ZNF253 ZNF592 ZSCAN26

Column: 41598_2019_38528_MOESM2_ESM.xlsx-Gene_List_forGO-P114V
Caption: Supplementary Dataset For Figure 2
Genes (111): ABCG1 ACYP2 AKT2 ALAD ANO10 BCL2L1 BICD1 BRINP1 C17orf75 C1D CARD9 CASZ1 CBX4 CCDC28B CCNJ CD5 CDHR1 CHMP6 CRIP1 CSGALNACT2 CXCR2 DDX51 DHX57 DNAJB9 DNAJC17 DTX2 DUSP5 DUSP7 ECE2 ENO3 EPB41L5 EPHA4 ETV3 FGF16 FICD FNBP1L FOLR3 FRMD8 FUZ GAMT GDF1 GEM GLTP GP1BA H2AC8 H3C4 HSPA6 ID1 IFNAR1 IFNGR2 IGLL1 IKZF5 IL6ST INKA2 INPP1 KCNMB4 KLF2 KRT17 LHFPL2 LHX1 LILRB4 LRRC17 MAG MOCS3 NALF2 NEUROD1 NFKBIE NPHP4 NPTX1 NR4A1 PCDHGA10 PCIF1 PDE3B PDLIM2 PGAP1 PITPNM1 PKP2 PLA2G3 PLD2 POMT2 PPIP5K2 PSAT1 PSG4 PTK6 RAD1 RAMP1 RCAN1 REST RGS2 RGSL1 RIMS2 RNF208 SCML2 SCYL2 SIK1 SLC1A2 SLC22A8 SLC24A2 SLC68A1 SPHK1 SRPK3 STMN3 SVIL TBC1D2B TBR1 TNFAIP3 TXNIP VCPIP1 ZDHHC18 ZNF16 ZNF80

Column: 41598_2019_38528_MOESM2_ESM.xlsx-Gene_List_forGO-P115V
Caption: Supplementary Dataset For Figure 2
Genes (108): ADA2 AKAP12 AKR1C1 ALG12 APBB1 ATAD5 ATF3 ATG2B BAG4 BATF BBC3 BCAS1 BCR BST1 C11orf16 C1D CABYR CCDC121 CEACAM5 CEP70 CFHR2 CPN2 CRELD1 CSTA CXXC4 CYTH3 DDIT3 DDIT4 DPYS EGR1 FAHD2A FAM110B FBXL2 FLVCR2 FOSL1 GLTP H2BC21 HAAO HGSNAT HSD17B11 HSPA6 JUN KCNIP1 KLF2 KRT14 LHPP LIMS2 LRP2BP MAP1B MCOLN3 MED18 MOGAT2 MT4 MTERF1 MYL9 NDRG1 NPL NR4A1 NRBF2 NTN1 OSM PAQR3 PEX11A PGGT1B PHKB PLEKHG6 PPIP5K2 PPM1H PRR15L PSG9 PTDSS2 PTMS QSER1 RBM48 RFPL2 RGSL1 RUSC2 SCMH1 SERHL2 SIK1 SLAMF7 SLC26A2 SLC36A1 SLC4A8 SRD5A3 TAF13 TANC2 TBCCD1 TCTN2 TENM3 TLR2 TRAPPC12 TREM1 TRIP10 TRPV4 TTLL7 TUBA3C UAP1L1 USP6 VASH1 WDR4 XPNPEP3 YOD1 ZFP30 ZNF592 ZNF629 ZNF652 ZNF787

Column: 41598_2019_38528_MOESM2_ESM.xlsx-Gene_List_forGO-P116V
Caption: Supplementary Dataset For Figure 2
Genes (111): ADGRB2 ADM ANKEF1 APOBEC3B AQP7 C1D CA5A CACNG1 CCT8L2 CDK3 CEMIP CLGN CLK3 CRIP1 CTSE CXCR2 CYP2A7 CYP2J2 DCBLD2 DHDDS DRICH1 DUSP26 EGFL6 EGR4 EHHADH EML2 ENTR1 FIRRM FOS FRMD8 GJA1 GJB5 GLTP GRIN2A GSDMD H3C2 H4C4 HBEGF HDAC5 HSPA6 IFI27 IFIT1 IRF9 KLHL1 KLHL21 KRT17 LAIR2 LAMP3 LENEP LILRA3 LTBP2 LYZ MAP3K14 MAP3K2 MAT2A MPPED2 MT3 MTMR11 MYO1E NFKBIA NOS2 NPM3 NPTXR NR2F1 NTSR1 NUAK2 NUP214 NYNRIN ONECUT2 ORAI3 PCSK1N PKD2L2 PKP2 PLEKHA4 PRB3 RAC2 RAPGEFL1 RASAL1 RBM15B RBPJL REL REST RPAP2 RPRM RPS6KC1 RSAD1 SCML2 SLC35C1 SLC7A11 SRGN TAB1 TBC1D2B TEP1 TFF3 THNSL1 TMEM106B TMEM268 TMOD3 TOGARAM1 TUBA3C UGT1A8 ZBTB10 ZFTA ZNF140 ZNF273 ZNF286A ZNF324 ZNF423 ZNF571 ZNF749 ZPBP

Column: 41598_2019_38528_MOESM2_ESM.xlsx-Gene_List_forGO-P117V
Caption: Supplementary Dataset For Figure 2
Genes (112): ACP6 ADAMTS6 AFF4 ANKRD11 ATF3 ATF7IP2 B3GALT4 BAG4 CACNA1H CCDC134 CCN1 CCNJL CGA CHST11 COL9A2 COX6A2 CRYBG3 CYP21A2 CYP2J2 DBN1 DDX60 DOHH DUSP8 EIF5A ERCC5 EYA2 FLVCR2 FOSL1 FOXI1 FSCN1 GATB GDAP1 H2AC17 H3C4 HIGD1B HIVEP1 HLA-DRB1 HSPA6 HTR1E HTR3A IGFBP6 IP6K1 KLHL27 LARP6 LCN2 LHPP LIME1 LRIG1 LRRFIP1 LY6D LYZ MAFF MAP3K1 MAP3K9 MCOLN3 MEIS2 MMRN2 MORC4 MRPS18C MSMB MYO1E NEO1 NFKBIE NOL10 NRBF2 OBP2A OR2S2 ORC1 OVGP1 P2RY4 PANK3 PDZD7 PELI1 PIK3CB PLEKHG6 PLIN1 PNPLA6 PTK6 RBM48 RND1 ROBO3 RPRM SCYL2 SEC22B SEMA3B SLC35C1 SLC47A1 SOS1 SSTR5 SVEP1 TAGLN TBKBP1 TEF THBS2 TLR2 TMPRSS2 TMPRSS3 TNFAIP3 TOLLIP TPMT TPTE TRDMT1 TRMO TSSK1B TUBA3C TYR UMOD VAV1 VWF ZNF134 ZNF587 ZNF646

Column: 41598_2019_38528_MOESM2_ESM.xlsx-Gene_List_forGO-P118V
Caption: Supplementary Dataset For Figure 2
Genes (114): ABCC4 ADORA2B AKR1C2 BCL2L10 BHLHE41 BST2 CCL4 CCNE1 CCNJ CCNK CD33 CD82 CGA CHAC1 CPLANE2 CPN2 CSAD CUBN DDIT3 DDX51 DNAJB9 DOC2A EGR1 EIF2S2 EIF5A ENO2 ETV3 EYA3 FLVCR2 FOSL1 GABPA GADD45B GATA6 GLTP GMFG GPHN H2AC11 H2BC9 H3C2 HAAO HDAC7 HDC HK2 HMOX1 HOOK1 HSPA6 HSPB2 ID1 ID2 KAT2B KIR2DL3 KLF13 KLHL12 LGALS4 LGALS9 LRCH1 LTC4S MAFF MAP2K6 MEFV MMP15 NDRG4 NINJ2 NR1I3 NREP PAX5 PCDHB12 PFKFB1 PGGT1B PGR PLA2G4C PPP1R26 PRKAB2 PRKAG2 RAD54L2 RBM14 RBM4B RCAN1 RNF121 RNF125 ROCK2 SCML2 SEMA6D SERHL2 SERPINB7 SFXN1 SLC25A20 SLITRK5 SNAI1 SNCAIP SOX5 SPRY4 SRSF6 SSR3 SSX1 STMN3 TAF5 TBC1D2B TBKBP1 TDRD1 TENM4 TGFB1 TMEM131L TPM4 TYW1 UBA6 WRN ZEB2 ZFC3H1 ZMAT3 ZNF253 ZNF592 ZNF747 ZNF787

Column: 41598_2019_38528_MOESM4_ESM.xlsx-Gene_List_forGO-P1V
Caption: Supplementary Dataset For Figure 4
Genes (216): A4GALT ABHD13 ACSL3 ADAR ADGRG1 ALDH1B1 ALG10B ALOX5 ALPI ALS2 ANKIB1 ANP32B ANTKMT APBB1IP ARHGAP25 CASS4 CBR4 CCDC146 CCDC25 CCNA2 CCR2 CDC14B CDC23 CDH18 CDK19 CEBPB CENPA CENPV CHAC2 CHAF1B CHRM2 CHTF8 CIAO2A CLCN6 CLEC7A CNOT9 CNP CPEB4 CREB3 DALRD3 DAZL DCP2 DMAC2L DMXL2 DNAJB1 DNASE1L3 DOCK2 DRC8 DUSP28 DUSP8 DYNC1I2 EBPL ECE1 EEFSEC EID2B EIF1 EIF3F ELOVL5 EMC8 EPN1 EPSTI1 ERCC8 ETNK1 ETV6 EZH1 FABP2 FAM110A FAM168B FAT2 FBXL20 FBXO7 FPGS GABRA1 GALNT12 GOPC GPR150 GPR160 GPR34 GRINA GTPBP8 H3C7 HMGB3 HMGXB3 HMOX1 HNRNPDL HS3ST4 HSF2 HSPA5 IDH3A IL21 ING1 IQSEC2 KCTD13 KLHL6 KMT5A KNL1 KRT31 KRTAP1-5 LHFPL2 LRRC56 LRRC8A LTA4H LUZP1 M6PR MAGI3 MAN1A2 MEF2B METRNL MEX3B MGLL MICALL2 MIER3 MKNK1 MLXIP MPV17L MROH2A MRPL1 MTCP1 NDUFB4 NIP7 NIPA1 NLE1 NPM1 NUFIP1 NUP155 OR10J5 OSBPL3 OTUD1 PCGF3 PDCD2 PER3 PEX3 PGAM5 PGPEP1 PHLDA3 PIGP PIGS PIM2 PLAU PLSCR2 PLXNC1 PLXND1 PMM1 POLR3F POU3F1 PRPF3 PSMB8 PTEN PYHIN1 PYROXD2 R3HDM1 RCBTB1 RECQL4 RELB RIN3 RMDN3 RNASE6 RNPEPL1 RPA2 RTF1 RUNX2 SATB2 SDC3 SEMG1 SFXN3 SHARPIN SIPA1L2 SLAIN2 SLC25A4 SLC38A1 SLC45A4 SLC7A1 SMPX SNX32 SOCS6 SORBS3 STAMBPL1 STEAP3 SYCP2 TAB3 TAF1B TAF1D TAFA3 TARBP2 TATDN3 TCN2 TENM1 TFDP2 TFG TICAM2 TLR3 TM2D3 TMCO4 TMED4 TMEM120B TMEM144 TMEM171 TMEM222 TMEM42 TMEM64 TNFRSF14 TRAPPC12 TRIM24 TRIM47 TSTD2 UBE2T UTP3 WASHC3 WDR13 XPO7 XRCC3 ZBP1 ZBTB34 ZBTB42 ZBTB44 ZFYVE19

Column: 41598_2019_38528_MOESM4_ESM.xlsx-Gene_List_forGO-P2V
Caption: Supplementary Dataset For Figure 4
Genes (164): ACSL3 ADAM12 ADAM19 ADAR ADCK5 ADGRG1 AGR3 AGT ALDH1B1 ALDOB ALKAL1 ALOX5 ALPI ANP32B APBB1IP ARG2 ARID4A AVP BMP5 CAPSL CBR4 CCDC146 CCR2 CDC23 CDC25A CDC42EP2 CDH18 CENPA CENPL CENPV CHAC2 CHAF1B CHRM2 CYB561 DAZL DHPS DOCK2 DPEP1 DRC8 ECE1 EID2B EIF1 ENPP2 EOMES EPN1 F3 FABP2 FAM110A FAT2 FBLIM1 FBXL20 FNIP2 FOLH1 FRG1 FYN GPR150 GPR160 GPR18 GRINA H2BC3 HS3ST2 HS3ST4 IL1RN IL21 ING1 JUN KCND2 KCTD13 KLHL6 KMT5A KRI1 KRT31 KRTAP1-5 LARP4 LRRC56 LRRC8A LY6G6C METRNL MEX3B MGLL MICALL2 MIER3 MKNK1 MLLT1 MLXIP MPV17L NDUFAF4 NIPA1 NLE1 NPM1 NPRL3 NPW NUFIP1 NUP155 OR10J5 OSGIN1 OSM OTUD1 PCGF3 PDCD2 PGAM5 PGPEP1 PHLDA3 PKD1L3 PLSCR2 PLXNA1 PLXND1 PPIL4 PPP1R12C PRPF3 PRRC2A PTGFR PYHIN1 RAB35 RBM11 REV1 RHBDL1 RNF133 RPA2 SEMA3B SEMG1 SERPINB11 SEZ6L SHANK3 SHD SIX4 SLC22A4 SLC30A2 SLC38A1 SLC45A4 SLC51A SLITRK4 SMPX SNX25 SOCS6 STAMBPL1 STRAP SUGP1 SYP TAB3 TAF1B TAF1D TAFA3 TAGLN TBPL2 TBR1 TCN2 TENM1 TICAM2 TLR3 TMEM120B TMEM171 TMEM42 TMEM64 TSTD2 TTPAL TYW3 UTP3 WDR13 WFIKKN1 WSCD1 ZDHHC18 ZDHHC22 ZDHHC8

Column: 41598_2019_38528_MOESM4_ESM.xlsx-Gene_List_forGO-P3V
Caption: Supplementary Dataset For Figure 4
Genes (213): A4GALT ABHD13 ACTR10 ACTR5 ADAM12 ADAM19 ADAR ADCK5 ADGRG1 AGR3 AIMP2 ALDH1B1 ALDOB ALOX5 ALPI ALS2 ALYREF ANKRD13B ANP32B ANTKMT AP2A1 APBB1IP ARG2 ARID4A ATP5MC1 AUP1 BECN1 BLOC1S1 BRAP CBR4 CCDC146 CCR2 CCT3 CCT7 CDH18 CDK19 CENPV CHAC2 CHAF1B CHTF8 CIAO2A CLEC7A CNOT4 CNOT9 CNP COX10 COX4I1 CPEB4 CRPPA CSNK1D DALRD3 DAZL DHPS DNAJC5 DOCK2 DOT1L DRC8 DUS1L DYNC1I2 ECE1 EIF1 EMC8 EPN1 EPSTI1 ERCC8 FAM110A FAM168B FAT2 FBLIM1 FMC1 FNIP2 FRG1 FUCA2 FYN GABRA1 GNB2 GOPC GPD2 GPR150 GPR160 GSK3A GTF3C1 GTPBP8 GZMK H2BC3 H3C7 HAVCR2 HSF2 HYOU1 IDH3A IL1RN ING1 IQCC IQSEC2 JUN KCNN4 KCTD13 KLHL6 LARP4 LMAN1 LRRC56 LRRC8A M6PR MAFB MAP2K5 METRNL MICALL2 MIER3 MINK1 MKNK1 MLLT1 MOCS1 MPV17L MRPL1 NDUFB4 NEK7 NGRN NLE1 NPM1 NPRL3 NPW NUFIP1 OR10J5 ORAI1 OTUD1 PAN2 PANK4 PCGF1 PCNX3 PDCD2 PGAM5 PGPEP1 PHLDA3 PIM2 PLXNA1 PLXND1 PMM2 PNO1 POLR1D POLR3F PPIL4 PPP1R11 PRRC2A PSD4 PTEN RAB35 RBBP7 RECQL4 RELT RIN3 RNMT RNPEPL1 RPA2 RPL23A RRAGC SATB2 SCARB1 SCN4A SDC3 SEMG1 SIPA1L2 SIRT3 SIVA1 SLC25A4 SLC29A3 SLC30A5 SLC30A6 SLC39A3 SLC45A4 SLC7A1 SLU7 SNX2 SNX25 SOCS4 SOCS6 SPATA6 ST8SIA4 STAB1 STAC2 STAMBPL1 STEAP3 STRAP SUGP1 SYCP2 SYNGR1 SYP TAB3 TAF1B TAF1D TAFA3 TARBP2 TBC1D10C TBCD TENM1 TENT4A TESK1 TFG THOP1 TICAM2 TM2D3 TMCO4 TMED4 TMEM144 TMEM222 TRAPPC12 TRIM47 WASHC3 WDR13 WSB1 WSCD1 ZBTB42 ZDHHC18 ZDHHC8

Column: 41598_2019_38528_MOESM4_ESM.xlsx-Gene_List_forGO-P5V
Caption: Supplementary Dataset For Figure 4
Genes (235): A4GALT ACSL3 ACTR1B ADAR ADCK5 ADGRG1 ALDH1B1 ALOX5 ALPI ALYREF ANKRD13B ANP32B APBB1IP ATP1A1 ATP2A3 AURKA AURKB BIRC5 BLOC1S1 BTG3 CBFA2T3 CBR4 CCNA2 CCNB2 CCR2 CCT3 CD93 CDH18 CEBPB CENPA CENPE CENPL CENPU CHAC2 CHAF1B CHRM2 CLEC7A CNP CPEB4 CRIP1 CRPPA CSTF2 DAZL DCP2 DOCK2 DUSP8 EBPL ECE1 EID2B EPN1 EPS8 ETV6 EZH1 F3 FABP2 FAM110A FAM168B FAT2 FBLIM1 FBXO48 FNIP2 FYN GALNT12 GEN1 GHDC GOPC GPD2 GPR150 GPR160 GPX1 GTPBP8 H1-5 H2AC21 H2AX H2BC3 H3C4 H3C7 H3C8 H4C2 HAVCR2 HEXIM2 HMGB3 HMOX1 HSF2 HSPBAP1 HYOU1 IFT56 IGFBP4 IL18RAP ILK ING1 IQSEC2 IRF2BP2 ITGA6 JUN KCTD13 KHK KIF14 KIF20B KIF4A KLHL6 KMT5A KNL1 KNTC1 KRI1 KRT31 KRTAP1-5 LARP4 LBR LHFPL2 LMAN1 LMNA LRRC8A LST1 MAGI3 MAP2K5 METRNL MEX3B MGLL MICALL2 MIER3 MKNK1 MLLT1 MOCS1 MPV17L MRPL1 MTR NCAPD2 NEK7 NGRN NPM1 NPRL3 NPW NUFIP1 NUP155 NUSAP1 OR10J5 ORAI1 ORAI2 OSBPL3 OTUD1 P3H1 PANK4 PCCB PCGF1 PCNA PDCD2 PDCD6IP PER2 PGAM5 PGPEP1 PHACTR2 PHLDA3 PHYKPL PIM2 PIMREG PLAU PLEKHA1 PLSCR2 PLXNA1 PLXNC1 PLXND1 PPP1R11 PRAF2 PRDX5 PRR11 PRRC2A PTEN PYROXD2 RAB11FIP1 RAB35 RBBP7 RCL1 RNASE6 RNMT RPA2 RRM2 SEMA4A SHCBP1 SLC2A9 SLC30A2 SLC45A4 SLC6A12 SLC6A17 SLC6A9 SLC7A1 SLU7 SNX2 SNX25 SNX32 SOCS2 SOCS4 SOCS6 STAMBPL1 STEAP3 STMN1 STRAP SUGP1 SYCP2 SYNGR1 SYP TAF1B TAF1D TAFA3 TBCD TBR1 TCN2 TENM1 TIAM1 TICAM2 TIMP2 TM2D3 TMED4 TMEM120B TMEM144 TMEM171 TMEM42 TMEM64 TOP3B TPX2 TREM2 TRIM24 TRIM47 TSTD2 TXLNB UBE2T WASHC3 WDR13 WDR41 XPO7 XRCC3 ZBTB42 ZDHHC18 ZDHHC8 ZSCAN2

Column: 41598_2019_38528_MOESM4_ESM.xlsx-Gene_List_forGO-P6V
Caption: Supplementary Dataset For Figure 4
Genes (195): A4GALT ACSL3 ADAM12 ADAM19 ADAR ADRB2 ALDH1B1 ALOX5 ALPI ALS2 ANKRD10 ANKRD13B APBB1IP ARG2 ARID4A ATP1A1 AUP1 BCL2L11 BCOR BMP5 BTG3 CBR4 CCR2 CD80 CDC23 CDC42EP2 CDH18 CEBPB CENPA CENPL CENPV CHAC2 CHAF1B CLEC7A CNOT9 CNP CNR2 COX4I1 CPEB4 CYB561 CYB561D1 DAZL DCLK3 DCP2 DOT1L DUSP8 DYRK2 EBPL EGR1 EID2B EIF1 EIF3F EMC8 EPN1 ERCC8 F3 FAM110A FAT2 FBXO11 FBXW11 FNIP2 FYN GABRA1 GCH1 GMEB1 GOPC GPR150 GPR160 GTPBP8 GZMK H2BC3 HMOX1 HS3ST4 HSF2 ICAM1 IL13RA2 INTS5 IQCC JUN KCNN4 KLHL6 KMT5A KRT31 LARP4 LATS1 LRRC8A LY6G6C MAP2K5 METRNL MEX3B MICALL2 MIER3 MKNK1 MMP14 MOCS1 MPV17L MROH2A MRPL1 MTMR7 NAT2 NDUFB4 NGRN NIPA1 NOCT NPW NR4A3 NUFIP1 OR10J5 ORAI2 OSGIN1 OSM OTUD1 PCGF1 PCGF3 PDCD2 PGAM5 PIM2 PLK4 PLSCR2 PLXND1 PPP1R11 PPP1R12C PRR14 PSMB8 PTGFR PYHIN1 RAB11FIP1 RASGEF1B RCAN1 RELA RELB RELT RIN3 RNMT RPA2 RRP8 SEMA3B SEZ6L SHD SIRT3 SLC22A16 SLC22A4 SLC25A4 SLC29A3 SLC30A2 SLC38A1 SLC45A4 SLC7A1 SLU7 SNX2 SNX32 SOCS4 SOCS6 SQSTM1 ST8SIA4 STAMBPL1 SUGP1 SYNGR1 SYP SYT13 TAB3 TAF1B TAF1D TAFA3 TBR1 TENT4A TGM2 THAP6 TICAM2 TLR3 TM2D3 TMED4 TMEM120B TMEM144 TMEM171 TMEM222 TMEM39A TMEM42 TNFAIP2 TRIM21 TRIM24 TRIM47 TTPAL VCAM1 WDR13 WFIKKN1 WSB1 XPO7 ZBP1 ZBTB42 ZDHHC22 ZDHHC8 ZFYVE19 ZSCAN2 ZSWIM4

Column: 41598_2019_38528_MOESM4_ESM.xlsx-Gene_List_forGO-P7V
Caption: Supplementary Dataset For Figure 4
Genes (206): ACSL3 ADAM12 ADAM19 ADAR ADRB2 ALDH1B1 ALOX5 ALPI ALS2 ANKRD13B ANP32B APBB1IP ARG2 ARHGAP25 ARRDC4 AVP BTBD6 BTG3 CBLB CCDC146 CCR2 CDAN1 CDC23 CDC42EP2 CDH18 CENPA CENPV CEP250 CHAC2 CHST14 CNP CNR2 COX10 CPEB4 CRPPA CSTF2 CYB561 DBP DCLK3 DCP2 DENND4C DGUOK DHPS DLG3 DNAJB1 DOCK2 DRC8 EID2B EIF1 ERCC8 ETV6 F3 FABP2 FAM110A FAT2 FBLIM1 FBXW11 FNIP2 FRG1 FYN GABRA1 GALNT12 GCH1 GOPC GPD2 GPR150 GPR160 GPR18 GTF3C1 GTPBP8 GZMK H3C7 HMOX1 HNRNPDL HS3ST4 HSF2 ILK ING1 INPP5D IQSEC2 IRF2BP2 ITPRIPL1 JUN KCNN4 KIF4A KLHL6 KMT5A KNL1 KRI1 KRT31 KRTAP1-5 LANCL3 LARP4 LATS1 LDLRAP1 LHFPL2 LRRC49 LRRC56 LRRC8A MAFB METRNL MICAL2 MICALL2 MIER3 MKNK1 MMP14 MOCS1 MPV17L NAT2 NGRN NIPA1 NLE1 NPRL3 NPW NR4A3 NUP155 NUSAP1 OR10J5 ORAI2 OSGIN1 OTUD1 PAN2 PCCB PCGF1 PCGF3 PDCD2 PGAM5 PGPEP1 PHLDA3 PIM2 PKD2L2 PKM PLAU PLEKHO1 PLXND1 PPP1R12C PRDX5 PRRC2A PTK2B PWWP2A PYHIN1 RAB11FIP1 RCL1 RECQL4 RELA RELB RHOV RIN3 RNMT SCLY SDC3 SEMG1 SH3BGRL2 SHC2 SIRT3 SIVA1 SLBP SLC29A3 SLC30A6 SLC38A1 SLC45A4 SLC7A1 SLITRK4 SMPX SNX2 SNX32 SOCS2 SOCS6 ST8SIA4 STAMBPL1 STEAP3 STRAP SUGP1 SYCP2 SYNGR1 TAB3 TAF1B TAF1D TAFA3 TATDN3 TCN2 TENM1 TENT4A TFG TICAM2 TLR3 TM2D3 TMEM120B TMEM144 TMEM42 TMEM64 TOP3B TRAF2 TRIM24 TRIM47 TSTD2 USP53 VCAM1 WASHC3 WDR13 WSCD1 XPO7 ZBTB42 ZDHHC22 ZDHHC8 ZFYVE19

Column: 41598_2019_38528_MOESM4_ESM.xlsx-Gene_List_forGO-P8V
Caption: Supplementary Dataset For Figure 4
Genes (180): A4GALT ABHD13 ACTR5 ADAM19 ADAR AIMP2 ALDOB ALKAL1 ALOX5 ALPI ALS2 ANKRD13B ANKS4B ANP32B AP2A1 APBB1IP ARHGAP25 ATP2A3 BRAP BTG3 CASS4 CCDC54 CCNA2 CD37 CDAN1 CDC25A CDH18 CEACAM1 CEBPB CENPA CEP250 CHRM2 CLDN22 CLEC7A CPA3 CPEB4 CRPPA CSNK1D CXXC4 CYB561D1 DAZL DBNDD1 DCP2 DEFB130A DNAJC5 EHBP1L1 ERCC8 FABP2 FAM110D FNIP2 FOXR1 FPGS FYN GALNT12 GHDC GNB2 GPD2 GPR82 GRINA GTF3C4 GTPBP8 GZMK H1-3 H2AX H3C7 HS3ST4 HSD17B12 IL21 ING1 IQCC IRF2BP2 ITGB6 JUN KCNK15 KIF4A KNL1 LANCL3 LARP4 LBR LRRC8A LST1 MAGEL2 MAP2K5 MEF2B MGLL MIER3 MTFR1L MTMR7 MYO1D NAA38 NAGA NAT2 NFATC1 NFIC NPM1 NPRL3 NPW NR4A3 NUSAP1 ORAI1 ORAI2 OTUD1 PANK4 PDCD2 PGAM5 PHLDA3 PIAS2 PIM2 PKD2L2 PLAU PLEKHO1 PLXNA1 PMM1 PMM2 POU3F1 PPIL4 PRPF3 PRRC2A RAB35 RABIF RCBTB1 RELT RHOB RIN3 RNASE6 RNPEPL1 RPA2 RPL12 RRP8 SCARB1 SCN4A SEC11C SELENON SEMG1 SFSWAP SGSM2 SH3BP5L SHC2 SIPA1L2 SIVA1 SKI SLBP SLC22A4 SLC25A4 SLC29A3 SLC38A1 SLC39A3 SLC45A4 SLC6A9 SLC7A1 SLU7 SNX25 SOCS2 SOCS6 SPARC STAB1 STAC2 STRAP SYCP2 TAB3 TAF1B TAFA3 TATDN3 TBX20 TCN2 TESK1 TICAM2 TKT TMED4 TMEM120B TMEM212 TMEM39A TRAF2 TRAPPC12 TTL UCHL1 VWF WNT11 WSB1 ZBTB44

Column: 41598_2019_38528_MOESM4_ESM.xlsx-Gene_List_forGO-P9V
Caption: Supplementary Dataset For Figure 4
Genes (206): A4GALT ABHD14B ACTR5 ADAM12 ADAM19 ADAR ADGRG1 ADRB2 AIMP2 ALDH1B1 ALDOB ALKAL1 ALOX5 ALPI ALS2 ANKRD13B ANP32B APBB1IP ARID4A ATP1A1 AVP BBOX1 BIN1 BTBD6 BTG3 CASS4 CBR4 CCDC146 CCNA2 CCR2 CDC14B CDC25A CDC42EP2 CDH18 CDK19 CENPL CHAC2 CHAF1B CHRM2 CHTF8 CLEC7A CNP CNR2 COL1A1 CPEB4 DAZL DCP2 DHPS DOCK2 DRC8 DYNC1I2 EBPL ECE1 EGLN1 EIF1 EPN1 EPSTI1 ERCC8 ETNK1 ETV6 FABP2 FAM110A FAM168B FAT2 FBXW7 FNIP2 FPGS FYN GABRA1 GCH1 GK5 GPD2 GPR160 GTPBP8 H2BC3 H3C7 HERC3 HSF2 HTRA4 IFT56 ILK ING1 ITPRIPL1 JUN KCNN4 KCTD13 KDM3B KLHL6 KMT5A KNL1 KRT31 LARP4 LRGUK LRRC56 LRRC8A LY6G6C MAN1A2 MAP2K5 MCUB METRNL MIER3 MKNK1 MLLT1 MLXIP MPV17L MROH2A MS4A4A NAT2 NDUFB4 NIP7 NIPA1 NLE1 NPM1 NPRL3 NPW NR1D2 NRK NUFIP1 NUP155 NUSAP1 OR10J5 ORAI2 OTUD1 OVGP1 PAN2 PANK4 PCGF1 PDCD2 PDCD6IP PGAM5 PGPEP1 PHLDA3 PITPNM3 PLXNA1 PLXND1 PNO1 POU3F1 PTEN PWWP2A PYHIN1 PYROXD2 RAB35 RASGEF1B RBM11 RECQL4 REV1 RIN3 RNASE6 RNMT RRP8 RSPH4A SATB2 SERPINB11 SHARPIN SIPA1L2 SLC22A4 SLC25A4 SLC30A2 SLC38A1 SLC45A4 SLC7A1 SLU7 SNX2 SNX25 SNX32 SOCS2 SPATS2L ST8SIA4 STAMBPL1 STRAP SUGP1 SYCP2 SYP TAB3 TAF1B TAF1D TAFA3 TAGLN TARBP2 TATDN3 TBC1D10C TBR1 TCN2 TENM1 TENT4A TFG TICAM2 TLR3 TM2D3 TMEM120B TMEM144 TMEM171 TMEM222 TMEM42 TMEM64 TRIM47 TSTD2 TTL UTP3 WASHC3 WDR13 XPO7 ZDHHC18 ZDHHC8 ZEB1 ZFYVE19

Column: 41598_2019_38528_MOESM4_ESM.xlsx-Gene_List_forGO-P10V
Caption: Supplementary Dataset For Figure 4
Genes (188): A4GALT ABHD13 ACSL3 ADAM12 ADAM19 ADAR ADGRG1 ALDH1B1 ALDOB ALKAL1 ALOX5 ALPI ALYREF ANKRD13B ANP32B APBB1IP ARG2 ATP1A1 BMP5 BRAP CBFA2T3 CBLB CBR4 CCDC146 CCNA2 CCR2 CCT3 CDC23 CDC25A CDKN1C CEBPB CENPA CENPE CENPL CENPV CHAC2 CHAF1B CHRM2 CLEC7A CNOT9 CNP COL1A1 COX10 COX4I1 CPEB4 CRPPA DAZL DENND4C DHPS DOCK2 EPSTI1 ERCC8 EZH1 F3 FAT2 FBLIM1 FPGS FYN GABRA1 GGA3 GPD2 GPR150 GPR160 GPR18 GRINA GTPBP8 GZMK H2AX H2BC3 H3C7 HMGB3 HNRNPDL HS3ST4 HSD17B11 HSF2 IDH3A IQSEC2 JUN KCTD13 KMT5A KNL1 KRT31 KRTAP1-5 LARP4 LBR LMAN1 LMNA LST1 LY6G6C M6PR MAGI3 MAGOHB MEF2B METRNL MGLL MIER3 MKNK1 MLXIP MPV17L MROH2A NAALADL1 NDUFB4 NIPA1 NLE1 NPM1 NPW NUFIP1 NUP155 NUSAP1 OSBPL3 OTUD1 PAN2 PCCB PCGF1 PDCD2 PGAM5 PGPEP1 PHLDA3 PIGS PIM2 PKD1L3 PLXNC1 PNO1 POU3F1 PPIL4 PRRC2A PYHIN1 PYROXD2 RBBP7 RBM11 RELA RELB RELT RNF133 RNMT RPA2 RRP8 RYK SCN4A SDC3 SEC11C SEMG1 SERPINB11 SEZ6L SIPA1L2 SLC22A4 SLC25A4 SLC2A9 SLC30A2 SLC45A4 SLC6A12 SLC7A1 SLU7 SNX25 SNX32 SOCS6 SORBS3 ST8SIA4 STAMBPL1 STEAP3 STRAP SYCP2 SYNGR1 TAB3 TAF1B TAF1D TAFA3 TAGLN TCN2 TENM1 TENT4A THAP12 TICAM2 TLR3 TM2D3 TMEM120B TMEM171 TMEM222 TMEM42 TMEM64 TPX2 TRIM47 TSTD2 TXLNB UCHL1 WDR13 ZBP1 ZDHHC8

Column: 41598_2019_38528_MOESM4_ESM.xlsx-Gene_List_forGO-P15V
Caption: Supplementary Dataset For Figure 4
Genes (172): A4GALT ABHD13 ACSL3 ACTR5 ADAM12 ADAM19 ADAR ADGRG1 AGR3 ALDH1B1 ALDOB ALKAL1 ALOX5 ALPI ALS2 ANKRD10 ANKRD13B ANP32B APBB1IP ATP1A1 ATP2A3 AVP BECN1 BIN1 BLOC1S1 BTG3 CAPSL CAST CBR4 CCDC146 CCR2 CCT3 CD37 CDC23 CDH18 CDKN1C CENPA CENPL CH25H CHAC2 CHAF1B CHRM2 CLEC7A CNP COL1A1 CPEB3 CPEB4 CSTF2 CYB561 DCLK3 DCP2 DEFB130A DHPS DNASE1L3 DOT1L DRC8 DUS1L DYNC1I2 EBPL EPSTI1 ETV6 FAM110A FAT2 FNIP2 GABRA1 GALNT12 GOPC GPD2 GPR150 GPR160 GPR18 GPR34 HMGB3 HMOX1 HNF4G HS3ST4 HYOU1 IDH3A IFT56 IL1RN ITPRIPL1 JUN KLHL6 KMT5A KNL1 KRT31 KRTAP1-5 LAMA1 LANCL3 LARP4 LHFPL2 LMNA LRRC56 LRRC8A LYPD4 MAN1A2 METRNL MEX3B MGLL MICALL2 NGRN NIPA1 NLE1 NPRL3 NPW NUFIP1 NUP155 NUSAP1 OR10J5 OTUD1 PCGF1 PDCD2 PGAM5 PGPEP1 PHLDA3 PLSCR2 PLXNA1 PPIL4 PRDX5 PRPF3 PRRC2A PSMB8 RAB35 RASGEF1B RCBTB1 RECQL4 RELA REV1 RNASE6 RPA2 RPL39L RTF1 SCLY SCN4A SEZ6L SIX4 SLC30A2 SLC45A4 SLC6A8 SLC6A9 SLC7A1 SLITRK4 SLU7 SOCS6 STAMBPL1 SYCP2 SYNGR1 SYP TAB3 TAF1D TAGLN TARBP2 TENM1 TFG TGM2 TICAM2 TMCO4 TMEM120B TMEM144 TMEM171 TMEM42 TRIM24 TRIM47 TSTD2 TTL WASHC3 WDR13 XPO7 ZBP1 ZBTB42 ZDHHC18 ZDHHC8

Column: 41598_2019_38528_MOESM3_ESM.xlsx-Gene_list_forGO-P1V
Caption: Supplementary Dataset For Figure 3
Genes (149): ABCA3 ADA2 ADH1B AIM2 ALPK3 AMMECR1L ANP32D APOBEC4 APOC4 ARHGAP17 ARHGDIA B4GALT5 BARX2 BEX2 C4BPA CAGE1 CAPN15 CCNI CDC14C CITED4 CLDN3 CLOCK CMKLR2 COPS7B CPVL CRYBG2 CXXC5 CYSLTR2 CYTL1 DLK1 DPP8 EBAG9 EPB41L4B FGL1 FMO4 FMOD FRMD8 FSTL1 GABRQ GIMAP8 GJB5 GJC2 GLP2R GLUD1 GRM7 H2AC8 H4C3 HAVCR2 HDGFL3 HMGA2 HNF1A HOXA7 HSPA1A HSPA1B IGFBP7 IL2RA INTS6 ITLN1 IVL KCNK10 KHDRBS3 KLK13 KRT25 KRT31 LARP1 MAN2A1 MC4R MDFI MEP1B MLC1 MLLT11 MOBP MSC MYC NEUROD1 NKX2-2 NLRC5 OPN5 OPRPN OR2J2 OR7A5 ORM1 P2RY10 PABPC5 PAH PCDH8 PDC PDE6C PLCXD3 PNMA6A POU3F3 PPP4R3C PRG2 PTPRT RAVER1 RBM47 RBSN REPIN1 RETNLB RGS1 ROR1 RPRML RPS6KA2 RTBDN RTN1 S100A9 SACK1B SEPHS1 SERPINA10 SERPINB11 SERPIND1 SGPL1 SIRPB1 SLC1A3 SLC22A16 SLC35F1 SLC39A8 SNRNP40 SNX27 SPIC SPO11 ST14 ST18 ST6GALNAC1 ST6GALNAC5 ST8SIA3 STOML3 SUSD6 SYNE1 TAF1D TLR9 TMEM102 TMEM121B TMEM184C TMEM218 TMEM95 TOX TRIM27 TSPYL4 TTC16 TYRP1 VWF WDR88 WFDC1 WTAP XK ZEB2 ZNF750 ZYX

Column: 41598_2019_38528_MOESM3_ESM.xlsx-Gene_list_forGO-P2V
Caption: Supplementary Dataset For Figure 3
Genes (149): ACTL6B ADAMTS5 AHSA1 AHSG ALDH1A2 ALPK2 ANKRD10 ANXA2 ARHGEF6 ARSB ATG9B BAIAP3 BCO1 BMP10 BORCS5 BRD1 BRSK2 CACNA1A CALML3 CAPNS1 CASP2 CCDC34 CD69 CDC14C CHCHD5 CHRM1 COG1 COL4A2 COPS7A COX8C DCAF4L2 DDX55 DENND2A DGKI DHPS DNAH3 DOCK10 DPY19L1 DSC2 EHMT1 ELMO1 EMC9 FKBP1B FMO3 FNDC4 FOXD1 G6PC2 GABRA3 GCM1 GJA3 GPM6A GPR158 GRIA3 GRIPAP1 H2AJ H2BC9 HABP4 HADH HDDC3 HLA-DOA HMCN1 HPD IFITM2 IQGAP2 KIF1A KMO KRT19 LRRTM4 MAD2L2 MAGEB6 MAN1C1 MARF1 MESD MORC1 MRPL53 MRPS27 MTPN MUC20 MVB12A NAXE NDST4 NHLRC3 NLRP7 NNAT NPAS4 NPRL2 NPTX1 NRIP2 OLIG1 PAH PCDH8 PCDHA3 PCDHGC3 PDCL2 PDE6C PHF21A PIP4K2C PLCXD2 PMEPA1 PPFIA1 PPP1R3B PPP4R3C PREX1 PRTG PTPN13 PUDP RASL12 RHCG RNF112 RNF133 RPRM RRH RWDD2B S100A10 SCGB3A2 SCN7A SDR16C5 SEC22B SEMA7A SERPINB2 SFXN1 SLC25A31 SPATA6 SPIDR TANGO6 TAS2R14 TAS2R4 TESC TG TLK1 TMED2 TMEM41A TMEM52 TMTC4 TOGARAM2 TRRAP TSPAN4 TST UBB UGP2 USP10 VIM VPS39 VWA5A WASHC3 ZIM2 ZNF320 ZNF343 ZPBP

Column: 41598_2019_38528_MOESM3_ESM.xlsx-Gene_list_forGO-P3V
Caption: Supplementary Dataset For Figure 3
Genes (167): ACP1 ACTB ADAM9 ADPGK AGPS AHSA1 AKIRIN1 ALDH1A1 APOC2 ARL2BP ARPC5 ATP11A ATP6AP2 B3GNT2 BAG2 BMPR1A BPNT2 BRIP1 CAPN7 CAT CCDC50 CCNG2 CCNH CD164 CDK8 CEP76 CFB CFL2 CLINT1 CNBP CNN3 CNOT9 COCH CPLX1 CPSF3 CREB1 CSNK1A1 CYP4F12 DARS2 DCTN4 DHX15 DLG1 DUSP11 ENOPH1 EPS8 ETFA F2RL1 FAM3B FZD6 G3BP1 GET1 GLRX3 GLUD1 GNPAT GPHN HABP4 HIBADH HNRNPH1 HNRNPLL HOMER1 HSP90AB1 IARS2 IDH1 IFNGR1 LAP3 LGR5 LRRC1 MAN1A1 MAP1LC3B MAP2K4 MAP3K7 MAPRE1 MARS2 MATR3 MEX3C MGST1 MINPP1 MRPL15 MRPL42 MSH2 MTFR1 NAA50 NET1 NFKB1 NFRKB NNT NPTN NUDCD2 NUDT2 OSTC PAPSS1 PCNP PDE8A PPP1R2 PPP1R8 PRDX3 PRNP PRPSAP2 PSAT1 PSMA3 PSMD10 PSMD11 PSMD7 PSPC1 PTPN12 RAB18 RANBP9 RAP1A RHOA RIDA RPL14 RPRD1B RRAS2 RTCA RYK SACK1D SCO1 SEC11C SEC23A SEC23IP SELENOT SGCE SLBP SLC25A5 SLC30A5 SLC38A2 SLC39A6 SMAD4 SNAPC3 SNRNP200 SRSF10 SRSF2 SSBP1 SYPL1 TAF12 TFDP1 TFG TIA1 TLK2 TM9SF2 TMED2 TMEM126B TMEM167A TMEM38B TMEM64 TMPO TMX1 TPT1 TRNT1 TRRAP TSEN15 TYMS UCHL5 UGP2 VAMP3 VAMP8 WDR1 WRNIP1 XPO7 XRN2 YES1 ZCCHC9 ZFAND5 ZNF217 ZNF266 ZNF274 ZNF317

Column: 41598_2019_38528_MOESM3_ESM.xlsx-Gene_list_forGO-P4V
Caption: Supplementary Dataset For Figure 3
Genes (154): ABHD8 ABO ABRA ACOT4 AFP AGAP2 AIM2 ALG5 ANP32D ATG16L1 ATP13A4 BIN1 BSN CABP7 CAGE1 CATSPERB CCDC13 CCL23 CCN4 CCRL2 CCT8L2 CDC14C CDH2 CLDN9 CNGA1 CNIH3 COL12A1 COMP COXFA4L2 CRABP2 CXCR2 CYP39A1 CYP4A11 DACT3 DAPK1 DLGAP2 DOP1A DRC11 DUSP21 FCAR FGF4 FICD FMOD FSTL1 FSTL4 FZD8 GABRQ GGTA1 GJB5 GLP1R GLYAT GLYATL2 GNS GPR137B GPR18 GPR61 GPR65 GPRC5A HAPLN3 HARS2 HDGFL3 HEYL HHAT HKDC1 HOXC13 HTR2B IL2RA KAT6A KCNA2 KCNAB1 KCNE3 KCNG3 KCNK6 KLK15 KRCC1 KRT24 LATS1 LRRC46 LRRC8C LTO1 MAMLD1 MAN2A1 MAPK15 MCF2L2 MESD MGAT3 MRGPRX3 NAV1 NEU2 NEURL1B NFATC1 OPN5 OR8B8 P2RY6 PABPC5 PACSIN1 PARVG PAX4 PCED1B PDGFB PIK3AP1 PLAAT5 PLAT PLG PNCK POLR2A POU3F3 POU6F1 PTPRB PTPRT PXMP4 RARB RFTN2 RIMS3 ROR1 RSPO4 SAMD4B SCT SEC61B SFMBT1 SI SIRPB1 SLC40A1 SLC7A11 SMO SPRR2G ST6GALNAC1 STAT4 STOML3 SUOX TAGAP TCP11L2 TESPA1 TET2 TINAG TMEM154 TOX TRAF3 TRHR TTC16 TTC22 TTC9 TTLL6 TUT1 UCP3 UGT3A1 VPREB3 WAS WDR87 XPA ZNF3 ZNF385C ZNF423 ZNF625
